Paper: PMC8628206
Source: Rummagene, which extracts columns of genes from supplementary tables. Genes are given as human symbols even where the study used another organism, and not in the table's order.

Column: main.nxml--Gene
Caption: cohort carried point mutations in one or more genes involved in the HRR pathway (**Table 1**)  Carrier ratio of pathogenic germline variants and somatic mutations in genes of HRR pathway in PAAD patientsATMATRBARD1BLMBRCA1BRCA2BRIP1CDK12CHEK1CHEK2MRE11ANBNPALB2RAD50RAD51BRAD51CRAD51DRAD54LALL
Genes (19): ATM, ATR, BARD1, BCR, BLM, BRCA1, BRCA2, BRIP1, CDK12, CHEK1, CHEK2, MRE11, NBN, PALB2, RAD50, RAD51B, RAD51C, RAD51D, RAD54L

Column: mmc6.xlsx-Sheet1-Hugo_Symbol
Genes (7): ATM, ATR, BARD1, BRCA2, CHEK2, PALB2, RAD50

Column: mmc7.xlsx-Sheet1-ATM
Genes (72): ABL1, AKT1, AKT3, ATR, BARD1, BLM, BRCA1, BRCA2, BRIP1, CDK12, CHEK1, CHEK2, CSF1R, CTNNB1, EGFR, EP300, ERBB4, ESR1, FANCA, FANCD2, FAS, FGF3, FGF4, FGFR2, FGFR3, FLT1, GNAQ, GRIN2A, GSK3B, HGF, IGF1R, IGF2, IRS2, JAK1, JAK2, KDR, KIT, KRAS, MAPKAP1, MLH1, MRE11, MSH2, MSH6, MUTYH, MYD88, NBN, NF1, NTRK1, NTRK2, PALB2, PARP1, PDGFRB, PIK3CA, PIK3R1, PLCG2, PMS2, POLD1, POLE, PTPN11, RAC1, RAD50, RAD51, RAD51B, RAD51C, RAD51D, RAD52, RAD54L, RET, RICTOR, SRC, TP53, VEGFA

Column: mmc4.xlsx-Sheet1-Genes
Genes (803): ABCA13, ABCA8, ABCB1, ABCC9, ABL1, ABRAXAS1, ACADSB, ACOT13, ADAMTS6, ADCY8, ADGRG6, ADRB1, ADSS2, AGAP1, AK7, AKT1, AKT2, AKT3, ALDH5A1, ALG9, ALK, ALOX12B, AMBRA1, AMER1, ANAPC7, ANKRA2, ANKRD28, ANKRD46, ANO1, APAF1, APC, APOL2, AQR, AR, ARAF, ARHGAP26, ARHGAP4, ARHGAP6, ARHGEF12, ARHGEF3, ARID1A, ARID1B, ARID2, ARID4A, ARID5B, ARL13B, ARL4A, ARL6IP6, ARMC5, ARPC2, ASB11, ASH1L, ASPH, ASXL1, ASXL2, ATG3, ATG4C, ATIC, ATM, ATP6V0A1, ATP6V0A2, ATP6V0A4, ATP6V0E1, ATP8A1, ATP9B, ATR, ATRX, AURKA, AURKB, AXIN1, AXIN2, AXL, B2M, BAP1, BARD1, BCAS1, BCL2, BCL2L1, BCL2L11, BCL6, BCOR, BCR, BIRC3, BIVM-ERCC5, BLM, BMPR1A, BORCS8-MEF2B, BRAF, BRCA1, BRCA2, BRD4, BRIP1, BRMS1L, BRS3, BTF3, BTG1, BTK, C20orf96, C22orf23, C5orf15, C8orf34, C9orf72, CAB39, CACNA1E, CACNA2D1, CALD1, CALM2, CALR, CARD11, CARMIL1, CASP8, CAST, CATSPERT, CBFB, CBL, CBR3, CBR4, CCDC157, CCDC18, CCND1, CCND2, CCND3, CCNE1, CCR4, CD274, CD40, CD79A, CD79B, CDA, CDC25B, CDC73, CDCA8, CDH1, CDK12, CDK4, CDK6, CDK7, CDK8, CDKL3, CDKN1A, CDKN1B, CDKN2A, CDKN2B, CDKN2C, CDO1, CEBPA, CEP120, CEP290, CFAP221, CFAP53, CHD1, CHD2, CHEK1, CHEK2, CHRM3, CHURC1-FNTB, CIC, CLASP2, CLEC16A, CLEC9A, CNKSR3, CNOT8, COA8, COL15A1, COP1, COX18, CPLANE1, CPS1, CREBBP, CRKL, CRLF2, CSF1R, CSF3R, CTCF, CTLA4, CTNNB1, CTSC, CUL3, CXCL8, CXCR4, CYBA, CYFIP1, CYLD, CYP19A1, CYP2B6, CYP2C19, CYP2C8, CYP2D6, DARS2, DAXX, DBT, DCHS2, DDR1, DDR2, DDX19B, DEPDC5, DHFR, DIAPH1, DIAPH2, DICER1, DIS3, DLC1, DMXL1, DNAJB1, DNAJC11, DNMT1, DNMT3A, DNMT3B, DOCK11, DOT1L, DPP6, DPYD, DROSHA, DSCAM, E2F3, EBP, EED, EGFR, EIF1AX, EIF4E, EIF4G3, ELFN1, ELMOD2, EML4, ENOSF1, ENSA, EP300, EPCAM, EPG5, EPHA3, EPHA5, EPHA7, EPHB1, EPYC, ERAP1, ERBB2, ERBB3, ERBB4, ERCC1, ERCC2, ERCC3, ERCC4, ERG, ERI1, ERRFI1, ESR1, ETV1, ETV5, ETV6, EWSR1, EXOSC8, EZH2, F13A1, FAM149A, FAM161A, FAM184B, FAM20A, FANCA, FANCC, FANCD2, FANCF, FANCG, FANCI, FAS, FAT1, FBXO11, FBXW7, FGF10, FGF16, FGF19, FGF3, FGF4, FGF6, FGFR1, FGFR2, FGFR3, FGFR4, FH, FLCN, FLI1, FLOT1, FLT1, FLT3, FLT4, FMNL2, FMO1, FMR1, FNBP4, FOLH1, FOXA1, FOXL2, FOXO1, FOXP1, FPGT-TNNI3K, FRAS1, FUBP1, FXR1, GABRP, GALNT12, GALNT14, GANC, GATA1, GATA2, GATA3, GCNA, GIPC1, GLI1, GMEB1, GNA11, GNA13, GNAQ, GNAS, GPAT3, GPC4, GPM6A, GRB10, GREM1, GRIK2, GRIN2A, GSK3B, GSKIP, GSTA1, GSTM1, GSTP1, GUCY1A2, H1-2, H3-3A, H3C2, HAUS2, HAUS6, HCAR2, HDGFL3, HERC6, HGF, HLA-A, HLA-B, HLA-C, HMCN1, HNF1A, HNF4A, HNRNPH1, HOMER1, HRAS, HSD17B11, HSD3B1, HSPA1B, HSPA4, HSPA5, HSPH1, HTT, HYOU1, IARS1, ICOSLG, ID2, ID3, IDH1, IDH2, IGF1, IGF1R, IGF2, IKBKE, IKZF1, IL10, IL13RA1, IL7R, IMPG1, INHBA, INPP4A, INPP4B, IPO7, IRAK1, IRF4, IRF6, IRF8, IRS2, ITGAL, JAK1, JAK2, JAK3, JUN, KCNJ2, KDM5A, KDM5C, KDM6A, KDR, KEAP1, KIAA1210, KIT, KLF4, KMT2A, KMT2C, KMT2D, KPNA4, KPNB1, KRAS, KTN1, LAMA3, LATS1, LATS2, LEPR, LMO1, LNPEP, LONRF3, LRP2, LRRC34, LYN, MAGOHB, MALRD1, MALT1, MAP2K1, MAP2K2, MAP2K4, MAP3K1, MAP3K13, MAP3K4, MAP4K3, MAP4K5, MAPK1, MAPKAP1, MAPKBP1, MARK1, MARK2, MARK3, MAX, MCL1, MDC1, MDM2, MDM4, MED12, MED12L, MED14, MED19, MEF2B, MEIS1, MEN1, MET, METTL9, MIA2, MITF, MLH1, MLH3, MMP16, MMP3, MOV10L1, MPL, MRE11, MRPL19, MS4A13, MSANTD3-TMEFF1, MSH2, MSH3, MSH6, MTF1, MTF2, MTHFR, MTOR, MTR, MTRR, MUTYH, MYADM, MYB, MYC, MYCL, MYCN, MYD88, MYO10, MYOD1, MYOM1, MZT2A, NAB1, NAMPT, NAPG, NAV1, NBAS, NBEAL1, NBN, NCOA6, NCOR1, NDUFS1, NEDD4L, NEO1, NF1, NF2, NFE2L2, NFKBIA, NFXL1, NKAP, NKX2-1, NLRP7, NOTCH1, NOTCH2, NOTCH3, NOTCH4, NPM1, NR1I3, NRAS, NRG1, NRG4, NSD1, NSD2, NSD3, NT5C2, NTHL1, NTRK1, NTRK2, NTRK3, NUDT13, NUP85, NUP93, OSBP, OTOGL, OTOS, P2RY8, PAK1, PAK5, PALB2, PAPOLG, PAQR8, PARD6B, PARP1, PARP2, PARP3, PARP8, PAX3, PAX5, PBRM1, PDCD1, PDCD1LG2, PDE4D, PDE6C, PDGFRA, PDGFRB, PDPK1, PDPN, PDS5A, PFKP, PGBD1, PGR, PGRMC2, PHF20, PIGF, PIK3C2G, PIK3C3, PIK3CA, PIK3CB, PIK3CD, PIK3CG, PIK3R1, PIK3R2, PIK3R3, PIM1, PKHD1, PLCG2, PLEKHA1, PLEKHH2, PLXNC1, PMS1, PMS2, PNO1, POLA1, POLD1, POLE, POLR1G, POSTN, PPARG, PPP1R21, PPP2R1A, PRDM1, PRELID3B, PREX2, PRKAR1A, PRKCI, PRKDC, PRKN, PRPF39, PRPF4, PTCH1, PTEN, PTK2, PTPN11, PTPN4, PTPRD, PTPRJ, PTPRS, PTPRT, PURA, RAB2B, RABGAP1L, RAC1, RAD21, RAD50, RAD51, RAD51B, RAD51C, RAD51D, RAD52, RAD54L, RAF1, RALGAPB, RAP2B, RARA, RASA1, RB1, RBM10, RBM27, RECQL4, REL, RET, RFC1, RHOA, RHOT1, RIC1, RICTOR, RIGI, RIPK2, RIT1, RNF112, RNF19A, RNF43, ROBO1, ROS1, RPA4, RPF2, RPRD1A, RPS6KB1, RPTOR, RRM1, RRP1B, RUNX1, RWDD1, RYBP, RYR2, SANBR, SASH1, SCOC, SDHA, SDHAF2, SDHB, SDHC, SDHD, SEL1L3, SEMA3C, SEMA3E, SERTAD4, SETD2, SF3B1, SFXN4, SH2D1A, SHQ1, SHROOM3, SIMC1, SIPA1L2, SKA3, SLC13A1, SLC22A2, SLC25A13, SLC30A5, SLC31A1, SLC35B1, SLC7A8, SLC9C2, SLCO1B1, SLCO1B3, SLIT1, SLX4, SMAD2, SMAD3, SMAD4, SMARCA4, SMARCB1, SMO, SNX6, SOCS1, SOD2, SOX17, SOX2, SOX9, SPC24, SPEN, SPOP, SRC, SRSF3, SRY, STAB2, STAG2, STARD4, STAT3, STK11, STMN1, STRBP, STT3A, STYX, SUCLG1, SUFU, SUGCT, SUZ12, SYK, SYNE2, TAF15, TAGAP, TAOK3, TARBP1, TBC1D8B, TBCD, TBX3, TECPR2, TENM3, TENT5C, TERT, TET1, TET2, TFDP1, TFRC, TGFBR1, TGFBR2, TMEM126B, TMEM127, TMEM132D, TMEM67, TMPRSS15, TMPRSS2, TMTC4, TNFAIP3, TNFRSF14, TNFSF13B, TNIK, TNKS, TNRC18, TOP1, TOP2B, TP53, TP63, TPH1, TPM1, TRA2A, TRAF7, TRIM24, TRIM25, TSC1, TSC2, TSHR, TSN, TTC1, TTC6, TTN, TUBD1, TXNDC16, TXNRD1, TYMS, U2AF1, UBAP2L, UBE2E3, UBE3C, UBE4A, UBN2, UBXN7, UGT1A1, UGT1A10, UGT1A3, UGT1A4, UGT1A5, UGT1A6, UGT1A7, UGT1A8, UGT1A9, ULK2, ULK4, UMPS, UPF2, USP11, USP34, USP9Y, UTS2, UTY, VEGFA, VHL, VSIG10, WDR5, WT1, WWC3, XIAP, XPC, XPO1, XRCC1, XRCC2, YAP1, YLPM1, YWHAE, ZBBX, ZBTB40, ZDHHC17, ZDHHC20, ZMYM2, ZMYM4, ZNF195, ZNF2, ZNF280D, ZNF283, ZNF367, ZNF711, ZNF805, ZNF91, ZZZ3

Column: mmc5.xlsx-Sheet1-Hugo_Symbol
Genes (321): ABL1, AKT1, AKT2, AKT3, ALK, ALOX12B, AMER1, ANKRD46, APC, AR, ARAF, ARID1A, ARID1B, ARID2, ASXL1, ATM, ATR, ATRX, AURKA, AURKB, AXIN1, AXL, BAP1, BARD1, BCL2, BCL2L1, BCOR, BLM, BRAF, BRCA1, BRCA2, BRD4, BRIP1, BTG1, BTK, CALR, CARD11, CASP8, CBFB, CBL, CBR3, CCND1, CCND2, CCND3, CCNE1, CD274, CD74, CD79A, CD79B, CDC73, CDH1, CDK12, CDK8, CDKN1A, CDKN1B, CDKN2A, CEBPA, CHEK1, CHEK2, CIC, COP1, CREBBP, CRKL, CSF1R, CSF3R, CTCF, CTNNB1, CUL3, CXCR4, CYLD, CYP2B6, CYP2C19, DBT, DDR2, DICER1, DIS3, DNAJC11, DNMT1, DNMT3A, DOT1L, EGFR, EML4, EP300, EPCAM, EPHA3, EPHA5, EPHA7, EPHB1, ERBB2, ERBB3, ERBB4, ERCC1, ERCC2, ERCC4, ERG, ERRFI1, ESR1, ETV1, ETV6, EWSR1, EZH2, FANCA, FANCC, FANCD2, FANCG, FAS, FAT1, FBXW7, FGF19, FGF3, FGF4, FGFR1, FGFR2, FGFR3, FGFR4, FH, FLCN, FLT1, FLT3, FLT4, FMO1, FOXL2, FOXP1, FUBP1, GATA1, GATA2, GATA3, GLI1, GNA11, GNA13, GNAQ, GNAS, GRIN2A, GSK3B, GSTP1, H3C2, HAUS2, HGF, HMCN1, HNF1A, HRAS, ID3, IDH1, IDH2, IGF1R, IGF2, IKBKE, IL7R, INHBA, INPP4B, IRF4, IRF8, IRS2, JAK1, JAK2, JAK3, JUN, KDM5A, KDM5C, KDM6A, KDR, KEAP1, KIT, KMT2A, KMT2C, KMT2D, KRAS, LATS2, LRP2, LYN, MAP2K1, MAP2K2, MAP2K4, MAP3K1, MAP3K13, MAP3K4, MAP4K3, MARK1, MARK2, MCL1, MDM2, MDM4, MED12, MEN1, MET, MITF, MLH1, MMP16, MPL, MRE11, MSH2, MSH3, MSH6, MTOR, MUTYH, MYC, MYCL, MYCN, MYD88, MYOD1, NBN, NCOR1, NF1, NF2, NFE2L2, NKX2-1, NOTCH1, NOTCH2, NOTCH3, NRAS, NSD1, NSD2, NSD3, NT5C2, NTRK1, NTRK2, NTRK3, NUP93, PALB2, PARP1, PAX5, PBRM1, PDCD1, PDCD1LG2, PDGFRA, PDGFRB, PIGF, PIK3C2G, PIK3CA, PIK3CB, PIK3CD, PIK3CG, PIK3R1, PIK3R2, PLCG2, PLEKHA1, PMS2, POLD1, POLE, PPARG, PPP2R1A, PRDM1, PREX2, PRKAR1A, PRKCI, PRKN, PTCH1, PTEN, PTPN11, PTPRS, PTPRT, RAC1, RAD21, RAD50, RAD51, RAD51B, RAD51C, RAD51D, RAD52, RAD54L, RAF1, RARA, RB1, RBM10, RECQL4, RET, RICTOR, RNF112, RNF43, ROS1, RPTOR, RRM1, RUNX1, SDHA, SDHB, SDHC, SDHD, SETD2, SF3B1, SLC34A2, SMAD2, SMAD3, SMAD4, SMARCA4, SMARCB1, SMO, SOD2, SOX2, SOX9, SPEN, SPOP, SRC, STAG2, STAT3, STK11, SUFU, SUZ12, SYK, TBX3, TENT5C, TERT, TET1, TET2, TGFBR2, TMPRSS2, TNFAIP3, TNFRSF14, TOP1, TOP2B, TP53, TSC1, TSC2, TSHR, U2AF1, UBE4A, VEGFA, VHL, WT1, XPC, XPO1, ZNF195

Column: mmc9.xlsx-Sheet1-Gene
Genes (20): ATM, ATR, BLM, BRCA1, BRCA2, BRIP1, CDK12, CHEK2, EGFR, FGFR3, KRAS, NTRK1, NTRK2, PALB2, PTPN11, RAC1, RAD51B, RAD51C, RAD51D, RAD54L

Column: mmc8.xlsx-Sheet1-Metagene
Genes (767): ABAT, ABCA1, ABCB1, ABCD1, ABHD3, ABTB1, ACADM, ACAP1, ACP5, ACTG1, ACTN4, ACTR3, ADA2, ADAM12, ADAM28, ADAM8, ADAMTS12, ADAMTS3, ADCY9, ADGRE1, ADGRE3, ADRM1, AHCYL1, AHCYL2, AHNAK, AHSA1, AICDA, AIF1, AIM2, AKNA, AKR7A3, AKT3, ALCAM, ALDH1A2, ALDH3A2, ALDH9A1, ALOX15, AMPD2, AMT, ANK1, ANKRD22, ANXA5, APOBEC3A, APOL3, AQP3, AQP9, ARHGAP10, ARHGAP15, ARHGAP25, ARL1, ASB2, ASGR1, ASGR2, ATIC, ATM, ATP10D, ATP5F1A, ATP5F1B, ATP5MG, ATP6V1A, ATP6V1B2, AXL, B3GALNT1, B3GALT2, B3GAT1, BACH2, BASP1, BBS12, BCL11B, BCL2, BCL2L1, BCL6, BIRC3, BIRC5, BLK, BMI1, BRIP1, BST1, BST2, BTN2A2, BTN3A2, BTNL8, BZW2, C1GALT1C1, C1QB, C1QC, C1orf162, C1orf54, C2CD4A, C2CD4B, C3AR1, C5AR2, C5orf15, CA2, CALD1, CAMTA1, CAPG, CAPZA1, CARD8, CASP3, CASP5, CASQ1, CAVIN2, CBX6, CCDC88A, CCL1, CCL13, CCL14, CCL18, CCL20, CCL21, CCL23, CCL26, CCL3L1, CCL3L3, CCL4, CCL5, CCNA1, CCNA2, CCNB1, CCR2, CCR5, CCR7, CCR9, CCT6B, CD101, CD109, CD14, CD151, CD160, CD180, CD19, CD1D, CD2, CD200, CD207, CD209, CD22, CD27, CD300E, CD300LB, CD300LF, CD302, CD33, CD36, CD37, CD38, CD3D, CD3E, CD3G, CD4, CD40, CD47, CD48, CD52, CD53, CD55, CD59, CD6, CD63, CD68, CD69, CD7, CD70, CD72, CD79B, CD83, CD84, CD86, CD8A, CD96, CDA, CDC25C, CDC5L, CDC7, CDH2, CDH3, CDHR1, CDK5, CDK5R1, CDKN3, CEACAM3, CEACAM8, CEBPA, CENPF, CETN3, CFHR3, CFL1, CFLAR, CFP, CHRM3, CHST12, CHST15, CLCN5, CLEC10A, CLEC17A, CLEC1A, CLEC4A, CLEC4C, CLEC5A, CLEC7A, CLEC9A, CLIC2, CLIC3, CLTB, CMA1, CMKLR1, CNPY3, CNPY4, CNR1, CNR2, COL23A1, COL4A1, COL4A4, COL5A3, COX7A2L, CPA3, CPM, CR2, CREB1, CREB3L4, CREB5, CRTAM, CRTC2, CRTC3, CRYBB1, CSE1L, CSF1, CSF1R, CSF2, CSF2RA, CSF3R, CSNK2A2, CSRP2, CSTA, CSTB, CTBS, CTPS1, CTSD, CTSG, CTSS, CTSZ, CXCL1, CXCR1, CXCR2, CXCR4, CXCR6, CYBB, CYLD, CYP27A1, CYP27B1, CYRIA, CYTH1, DAB1, DAB2, DACH1, DAPK1, DAPK2, DAPP1, DARS1, DAXX, DAZAP2, DBNL, DCAF12, DDX17, DDX55, DEPDC5, DGKH, DHFR, DLC1, DLEU7, DLL4, DNAJC12, DOC2B, DOCK9, DPP4, DPYD, DRC2, DUSP14, DUSP2, DUSP6, DYNLL1, DYRK2, EGR3, EIF1, EIF3M, EIF4A1, ELMO2, ELMOD3, EMP1, EMP3, ENC1, ENG, ENPP1, ENTPD5, ERBB3, ESCO2, ETS1, EVI5, EXO1, EXOC6, EXOSC9, EZH2, F11R, F12, F13A1, FABP1, FABP5, FADD, FASLG, FBXO30, FCAR, FCER1A, FCER1G, FCGR1A, FCGR2A, FCGR2B, FCGR2C, FCGR3A, FCGR3B, FCN1, FCRL1, FCRL2, FCRL3, FCRL4, FCRL5, FCRL6, FCRLA, FERMT3, FES, FFAR2, FGF18, FGF2, FGF7, FKBP4, FLT3LG, FN1, FOSB, FOSL1, FOXP3, FPR1, FPR2, FRAT2, FRMD4A, FST, FSTL1, FTL, FUCA1, FURIN, FUT4, FUT5, FYN, FZD2, FZR1, GAB3, GABARAP, GASK1B, GATA2, GATA3, GATM, GBP3, GDE1, GEMIN6, GFPT2, GIPR, GLIPR1, GLS2, GLUD1, GM2A, GMPR, GNAI1, GNG7, GNLY, GPR137B, GPR18, GPR183, GPR25, GPR27, GPR65, GPRC5C, GPSM3, GPT2, GPX1, GRB2, GREM2, GRIN1, GSS, GSTA4, GUSB, GZMA, GZMH, GZMK, GZMM, HAL, HAPLN3, HAVCR1, HDAC9, HDC, HDGFL2, HELLS, HEY1, HIGD1A, HIVEP2, HK3, HLA-DMB, HLA-DOB, HLA-DPA1, HLA-DPB1, HLA-DQA1, HLA-DQA2, HLA-E, HNMT, HOXA1, HRH1, HS2ST1, HS3ST1, HSD11B1, HSPA4, HSPA6, HSPB6, HTR2B, HUNK, HVCN1, IARS1, ICAM2, ICAM3, IDH3A, IFI16, IFITM2, IFT80, IGF1, IGF2, IGFBP5, IGSF6, IKZF1, IL10RB, IL12A, IL17A, IL17C, IL17F, IL17RA, IL17RC, IL17RE, IL18BP, IL1RN, IL21R, IL23A, IL26, IL2RB, IL32, IL34, IL3RA, IL4R, IL5RA, ILDR1, INKA2, INPP5F, IRAG2, IRF1, ISM2, ITGA2B, ITGA4, ITGA9, ITGAL, ITGAM, ITGB1, ITGB2, ITGB4, ITIH2, ITK, IVNS1ABP, KANK2, KDM4C, KIF11, KIR2DL1, KIR2DL2, KIR2DL3, KIR2DS1, KIR2DS2, KIR2DS4, KIR2DS5, KIR3DL1, KIR3DL2, KIRREL3, KLF5, KLHL21, KLHL7, KLRC1, KLRF1, KLRG1, KNTC1, KRT23, KRT80, KRT86, L1CAM, LAIR2, LAMC1, LAMP2, LAMP3, LCK, LCORL, LDB3, LGALS1, LGMN, LILRA5, LILRB5, LIME1, LIPA, LMNB1, LONRF3, LRP1, LRRC32, LRRC42, LSP1, LST1, LTC4S, LTK, MAGED1, MAK, MAN1B1, MAPK7, MARCKSL1, MARCO, MBP, MC5R, MDH1, METRNL, METTL21A, MFAP3L, MGAM, MICA, MICAL3, MICB, MINPP1, MLST8, MMD, MMP12, MMP15, MMP25, MNDA, MOCOS, MPL, MPZL1, MRC1, MS4A1, MS4A2, MS4A6A, MSRB1, MYC, MYL6B, NAA16, NCAM1, NCF1, NCOA4, NCR1, NCR2, NDUFB9, NEFL, NFATC2IP, NFKBIA, NIBAN3, NKG7, NME8, NOL11, NOS2, NOTCH3, NPL, NR4A3, NRP1, NRP2, NTRK1, NUCB2, NUF2, OFD1, OGT, OSBPL1A, P2RX5, P2RY10, P2RY14, PARVG, PDCD1, PDCD1LG2, PDCD6, PDE4B, PDE6C, PDGFRL, PDIA4, PDPN, PELO, PGGHG, PHLDA1, PHRF1, PIK3IP1, PILRA, PKD2L2, PKM, PLA2G4A, PLAU, PLEK, PNOC, PNPLA6, PORCN, PQBP1, PRC1, PRDX1, PROK2, PRSS23, PSAP, PSAT1, PSMC4, PTGDR2, PTGER2, PTGES2, PTGIR, PTGS1, PTGS2, PTRH2, RAB1A, RAB27B, RAB38, RAE1, RAET1E, RALB, RARA, RBMS3, RCSD1, RDX, REPS1, RETNLB, RETREG1, RGS1, RGS16, RHOA, RNASE2, RNASE3, RNF125, RNF128, RNF141, RPL37A, RPS24, RPS7, RPS9, RRAGD, RRP12, RTKN2, RUBCN, RUNX2, RYR1, S100A12, S100A4, S100A8, S100A9, SAMSN1, SAV1, SCG2, SDCBP, SEC14L1, SELE, SELL, SELP, SERTAD2, SETD7, SFXN3, SH2D6, SH3KBP1, SIGLEC1, SIGLEC10, SIGLEC14, SIGLEC5, SIGLEC6, SIGLEC7, SIGLEC8, SIGLEC9, SIK1, SIRPA, SIRPG, SIT1, SKAP1, SLA, SLAMF9, SLC15A3, SLC18A2, SLC25A37, SLC35B3, SLC6A4, SLC7A7, SMAD4, SMCO4, SNURF, SORL1, SOX5, SP100, SPCS3, SPIB, SPP1, SRA1, ST3GAL6, ST8SIA4, STAB1, STAC, STAP1, STAT5A, STAT5B, STEAP4, STX4, SYNM, TACSTD2, TAGAP, TAL1, TBX21, TCL1A, TEX264, TFEC, THBD, THUMPD2, TIGIT, TIMM13, TIPIN, TLR8, TLR9, TMBIM6, TMED2, TMPRSS3, TNFAIP2, TNFRSF10C, TNFRSF11A, TNFRSF17, TNFRSF1A, TNFRSF6B, TNFSF14, TNIP2, TOGARAM2, TOX4, TPK1, TRADD, TRAF1, TRAF3IP2, TRAT1, TREM1, TREM2, TREML1, TREML4, TRIB2, TSLP, TXNIP, TYRO3, UBA52, UBASH3A, UBD, ULBP1, UPK3A, UPP1, UQCRB, USP9Y, VCAM1, VIM, VNN1, VNN2, WIPF1, WNT5B, XPO6, XRCC6, YBX2, ZAP70, ZCCHC2, ZCRB1, ZEB2
